Gene lists read by software from the paper's tables and supplementary files (Rummagene). Names were converted to human gene symbols, whatever the organism studied; row order is not kept.

Genes (10): ATF2 FGF2 IGF1 IKBKB IL1A KIT MSH2 RAD50 TP53 WEE1
Column: v1.xml-Table_1-Gene_Symbol

Paper: PMC6358418
